Source: Rummagene, which extracts columns of genes from supplementary tables. Genes are given as human symbols even where the study used another organism, and not in the table's order.

Genes (33): CNP, TUBA1A, ARHGDIA, CALR, STXBP1, TUBB4A, PC, GAPDH, PFN2, TUBB2A, CKB, ANXA2, SYN1, SPTAN1, KRT1, DNM1, TUBB6, VCL, CAMK2A, MDH2, KRT10, TUBA1B, ACTG1, KRT9, UCHL1, SEPTIN7, NDUFA5, NDUFV1, CLTA, PRDX5, HBB, GFAP, NEFM
Column: jad-65-jad180179.nxml--Gene_ID
Caption: PFN proteins (Fig. 3). Blotting for CAMK2A was not consistent with the proteomics results (**Table 5**)  Densitometry analysis of Western blots for PSD95, CAMK2A, GAPDH, UCHL1 and PFNPSD95CAMK2AGAPDHUCHL1PFN

Paper: PMC6130411
